Paper: PMC12269975 (part 2 of 9)
Source: Rummagene, which extracts columns of genes from supplementary tables. Genes are given as human symbols even where the study used another organism, and not in the table's order.

Column: mmc4.xlsx-GSE112705-Unnamed_7
Genes (2422): A1BG A2M AADAT AASS ABAT ABCA10 ABCA3 ABCA6 ABCA8 ABCA9 ABCB11 ABCB4 ABCC10 ABCC11 ABCC4 ABCC5 ABCC6 ABCC9 ABCG8 ABHD15 ABHD2 ABI3BP ABITRAM ABLIM3 ABRACL ABT1 ACAA1 ACAA2 ACACB ACAD11 ACADL ACADM ACADS ACADVL ACAT1 ACBD4 ACBD5 ACBD6 ACCS ACKR5 ACLY ACMSD ACO1 ACOT12 ACOX2 ACP1 ACP6 ACSL1 ACSL4 ACSL6 ACSM1 ACSM2A ACSM2B ACSM3 ACSM5 ACTG2 ACTN2 ACY3 ADAM15 ADAM9 ADAMTS1 ADAMTS13 ADAMTS17 ADAMTS2 ADAMTSL2 ADAMTSL3 ADCY1 ADGRA3 ADGRD1 ADGRG1 ADGRG6 ADGRG7 ADH1A ADH1B ADH1C ADH4 ADH6 ADHFE1 ADIPOR1 ADK ADM ADM2 ADRA1A ADRA1B ADSL AEBP1 AFM AFP AGAP2 AGBL3 AGBL5 AGL AGMO AGO4 AGPAT2 AGXT AGXT2 AIDA AIF1L AKAP12 AKNA AKR1B10 AKR1B15 AKR1C2 AKR1D1 AKR7A3 ALAS1 ALB ALCAM ALDH1A3 ALDH1B1 ALDH2 ALDH6A1 ALDH8A1 ALDOA ALDOB ALOX5 ALPK3 ALPL ALYREF AMBP AMDHD1 AMN1 AMOTL1 AMOTL2 AMY2B ANAPC1 ANAPC11 ANAPC5 ANG ANGEL2 ANGPTL1 ANGPTL3 ANGPTL4 ANGPTL6 ANGPTL8 ANK3 ANKRD24 ANKRD27 ANLN ANO1 ANP32E ANXA10 ANXA2 AOAH AOX1 AP1M2 AP1S1 AP3S1 AP4M1 APBA1 APOA1 APOA2 APOA4 APOA5 APOBEC3C APOBEC3F APOC3 APOF APOH APOL1 AQP3 AQP7 AR ARFGEF3 ARG1 ARG2 ARHGAP10 ARHGAP11A ARHGAP15 ARHGAP24 ARHGAP25 ARHGAP9 ARHGEF16 ARHGEF26 ARHGEF28 ARID3A ARK2C ARL2 ARL4A ARL5A ARMC1 ARMC5 ARMCX3 ARPC5 ARPP19 ARRDC4 ART1 ART4 ASAH2 ASAH2B ASAP2 ASB13 ASPA ASPDH ASPG ASPM ASPSCR1 ASRGL1 ASS1 ATAD2 ATAT1 ATF2 ATF3 ATF5 ATG10 ATG16L2 ATG2A ATOH8 ATOSA ATOX1 ATP11C ATP1B3 ATP5MC1 ATP5MF ATP5MF-PTCD1 ATP6V0E2 ATP6V1F ATP8B1 ATRNL1 AURKA AUTS2 AVIL AVPR1A AXIN2 AXL AZGP1 AZIN1 B3GALNT2 B3GNT3 B3GNT5 B4GALT3 B9D1 BAAT BACH2 BAG2 BAK1 BAMBI BARD1 BBOF1 BBOX1 BCAM BCAP31 BCAT1 BCHE BCKDHB BCL2 BCL2L10 BCL3 BCL6B BCL9 BCO2 BDH2 BEND3 BEX3 BEX4 BGN BIN2 BIRC3 BIRC5 BKGD BLOC1S2 BLOC1S5 BMP4 BMP8B BMPER BOK BOLA2 BOLA2-SMG1P6 BOLA2B BOLA3 BORA BORCS7 BPGM BRCA1 BRI3 BRIP1 BTG2 BTG3 BUB1 BUB1B C10orf88 C11orf96 C12orf76 C15orf61 C16orf90 C17orf58 C1QA C1QB C1QC C1QTNF1 C1R C1RL C1S C1orf198 C1orf35 C1orf53 C3 C4A C4B C4BPA C5 C5orf22 C6 C7 C8A C8B C8orf33 C9 C9orf40 CA12 CA13 CA2 CA5A CACYBP CAD CALHM6 CAND2 CANT1 CAP2 CAPG CAPN3 CASD1 CASTOR2 CAT CAV1 CBLL1 CBR3 CBR4 CBS CBX7 CCBE1 CCDC138 CCDC157 CCDC170 CCDC3 CCDC34 CCDC43 CCDC71L CCDC86 CCL14 CCL15 CCL18 CCL19 CCL2 CCL20 CCL21 CCL3 CCL4 CCL4L2 CCN1 CCNA2 CCNB1 CCNB2 CCNF CCNJ CCR2 CCSAP CCT3 CCT6A CCT6B CD109 CD14 CD163 CD180 CD1D CD209 CD24 CD300A CD33 CD34 CD36 CD38 CD4 CD46 CD5L CD69 CD82 CDA CDC20 CDC42SE2 CDC6 CDC7 CDCA3 CDCA4 CDCA8 CDH13 CDH19 CDH23 CDHR2 CDK1 CDK4 CDK7 CDKN1A CDKN2C CDKN3 CDT1 CEMIP CENPE CENPF CENPH CENPL CENPP CENPQ CENPU CENPV CENPW CENPX CES2 CES3 CES4A CETP CFAP69 CFB CFD CFH CFHR3 CFHR4 CFI CFP CHAF1B CHCHD7 CHD1L CHD3 CHEK1 CHI3L1 CHIC2 CHKA CHML CHRD CHRNB1 CHST4 CHST7 CHST9 CHUK CIART CIDEB CILK1 CILP CIP2A CKAP2 CKAP4 CKB CKLF CKLF-CMTM1 CKS1B CKS2 CLASRP CLDN12 CLDN15 CLDN4 CLEC12A CLEC1B CLEC3B CLEC4G CLEC4M CLGN CLIC1 CLN3 CLN8 CLRN3 CLSPN CLSTN2 CLTRN CLU CMSS1 CNDP1 CNIH4 CNKSR3 CNOT11 CNPY3-GNMT CNTD1 CNTN4 COA6 COG2 COL15A1 COL16A1 COL4A4 COL4A5 COL5A2 COLEC10 COLEC11 COLEC12 COMMD2 COMMD6 COMMD8 COP1 COPG2 COPS9 COX11 COX20 CP CPD CPE CPEB3 CPED1 CPS1 CPSF4 CPT2 CPTP CPXM2 CR1 CREB3L3 CRHBP CRIP3 CRISPLD2 CRP CRYBG1 CSAD CSF1R CSF3R CSPG4 CSRNP1 CSTB CTC1 CTH CTIF CTNNA3 CTSO CTTNBP2 CUX2 CXCL1 CXCL10 CXCL12 CXCL14 CXCL2 CXCL3 CXCR4 CXCR6 CXXC4 CYB5R1 CYFIP2 CYP17A1 CYP1A1 CYP1A2 CYP21A2 CYP2A13 CYP2A6 CYP2A7 CYP2B6 CYP2C18 CYP2C19 CYP2C8 CYP2C9 CYP2D6 CYP2D7 CYP2E1 CYP2J2 CYP39A1 CYP3A4 CYP3A43 CYP3A5 CYP3A7 CYP3A7-CYP3A51P CYP4A11 CYP4A22 CYP4F12 CYP4F2 CYP7B1 CYP8B1 CYRIB CYSTM1 CYTIP DAP3 DARS2 DBF4 DBH DBT DCAF11 DCAF13 DCDC2 DCHS1 DCLK1 DCN DCTPP1 DCUN1D3 DCXR DDIT4 DDX39A DDX3Y DDX59 DECR1 DENND10 DEPDC7 DEPP1 DESI2 DET1 DHODH DHRS1 DHRS2 DIPK2B DKK3 DLEC1 DLG4 DLGAP5 DLK1 DLL1 DLL4 DMD DMGDH DMRTA1 DMTN DNA2 DNAH14 DNAH6 DNAJA4 DNAJC10 DNAJC6 DNAJC9 DNASE1L3 DOCK10 DONSON DPCD DPH3 DPP8 DPT DPYD DSEL DSG2 DTL DTNA DTYMK DUS4L DUSP1 DUSP12 DUSP22 DUSP5 DUT DYNLT3 DYRK2 E2F3 ECHDC2 ECHS1 ECM1 ECT2 EDEM3 EEF1AKMT4 EEF1AKMT4-ECE2 EEF1E1 EEIG1 EFCAB13 EFHD1 EFNA4 EGFLAM EGR1 EGR2 EGR3 EHBP1 EHD3 EHHADH EHMT2 EIF2D EIF2S3 EIF3E EIF4E3 EIF4EBP3 ELK4 ELOC ELOVL2 ELP1 EMILIN1 ENAH ENG ENO3 ENPEP ENPP3 ENTPD4 ENTPD8 EPB41L4A EPCAM EPDR1 EPHA2 EPHB2 EPHX2 EPOR EPPK1 ERCC8 ERMP1 ERN1 ERRFI1 ESCO1 ESCO2 ESM1 ESPL1 ESPN ESR1 ESRP2 ETFDH ETNK2 ETNPPL ETS2 EVI2B EVL EXO1 EXOC3L4 EXOSC1 EXOSC4 EZH2 F11 F12 F13B F2 F8 F9 FAAH FAAH2 FABP4 FABP5 FADS1 FADS2 FAH FAHD2A FAIM FAM110A FAM110C FAM111B FAM13A FAM13C FAM149A FAM149B1 FAM169A FAM180A FAM193B FAM199X FAM20C FAM216A FAM220A FAM222A FAM228B FAM229B FAM3B FANCB FANCD2 FANCI FASN FAT1 FAT4 FBL FBLIM1 FBLN1 FBLN5 FBP1 FBXO32 FBXO45 FCGBP FCGR2A FCGR2B FCGR3B FCN1 FCN2 FCN3 FDPS FEN1 FERMT2 FETUB FEZ1 FGA FGB FGD2 FGD3 FGF2 FGFR1 FGG FGGY FGL1 FGL2 FHL1 FHL2 FIBP FIGNL1 FIRRM FITM1 FKBP1B FKTN FLAD1 FLNC FLRT2 FLVCR1 FLYWCH2 FMO2 FMO3 FNDC4 FNDC5 FNIP2 FOLH1 FOLR2 FOS FOSB FOXM1 FOXO1 FPR1 FRAS1 FREM2 FRMD4B FRZB FSAF1 FSD2 FTCD FXYD1 FXYD6 FYN FZD7 FZD8 G6PC1 G6PD GABARAPL1 GABRB3 GADD45B GADD45G GAL3ST1 GAREM1 GAS2L3 GAS6 GASK1A GATA6 GBA1 GBA3 GBP7 GC GCDH GCGR GCH1 GCKR GCNT4 GDAP1 GDF2 GDF9 GEMIN7 GFOD2 GFRA2 GGPS1 GGT5 GHR GIMAP1-GIMAP5 GIMAP5 GIMAP7 GIMAP8 GINS1 GINS3 GINS4 GIPC1 GJA5 GJB2 GK GK3 GLA GLCE GLDC GLI4 GLMP GLS2 GLUL GLYAT GLYATL1 GMFB GMNC GMNN GMPR GNA14 GNAL GNAO1 GNE GNG10 GNG7 GNMT GNPAT GOLM1 GOLPH3L GOLT1B GORAB GOT1 GPAM GPAT3 GPATCH4 GPC1 GPC3 GPC5 GPD1 GPHN GPHRA GPLD1 GPM6A GPR146 GPR153 GPR180 GPR65 GPX7 GRAMD1C GREB1 GREB1L GREM2 GRHPR GRID2 GRPEL2 GSPT2 GSTA1 GSTA4 GSTM1 GSTM2 GSTM5 GSTO2 GSTZ1 GTF3C6 GYS2 GZMK H1-2 H1-5 H2AC11 H2AC12 H2AC13 H2AC14 H2AC15 H2AC16 H2AC17 H2AC18 H2AC19 H2AC20 H2AC21 H2AC4 H2AC6 H2AC7 H2AC8 H2AX H2AZ1 H2BC10 H2BC11 H2BC12 H2BC12L H2BC13 H2BC14 H2BC15 H2BC17 H2BC18 H2BC21 H2BC26 H2BC3 H2BC4 H2BC5 H2BC6 H2BC7 H2BC8 H2BC9 H3-7 H3C1 H3C10 H3C11 H3C13 H3C14 H3C15 H3C2 H3C3 H3C4 H3C7 H3C8 H4C1 H4C11 H4C12 H4C14 H4C15 H4C2 H4C3 H4C4 H4C6 H4C8 H4C9 H6PD HAAO HABP2 HABP4 HAL HAMP HAO1 HAO2 HAUS6 HAX1 HBA1 HBA2 HBB HBD HBEGF HCLS1 HCN1 HDAC11 HDAC4 HDAC6 HDAC9 HDGFL3 HEATR1 HECTD2 HECTD4 HELLS HEPH HERC5 HES1 HES7 HGF HGFAC HHIP HIC1 HID1 HILPDA HIVEP3 HK3 HKDC1 HLX HMCN2 HMGA1 HMGB2 HMGCR HMGCS2 HMGN1 HMGN4 HMMR HMOX1 HNRNPA1 HOGA1 HOMER2 HOMEZ HOXA2 HOXB3 HP HPR HPS5 HPX HRG HSD17B13 HSD17B6 HSP90AB1 HSPB1 HSPB6 HSPB8 HYAL3 IARS1 ID1 ID2 IDI1 IER2 IFI30 IFT52 IFT56 IFT80 IGF1 IGF2 IGF2BP1 IGF2BP2 IGF2BP3 IGFALS IGFBP3 IGFBP4 IGL IGLL5 IGSF3 IGSF9 IKZF1 IKZF3 IL10RA IL18R1 IL1R2 IL22RA1 IL2RB IL33 ILF2 IMPDH2 INAFM1 INHBB INHBC INHBE INMT INPP5B INS-IGF2 INTS7 IQGAP3 IRF7 IRF8 ISCA1 ISLR ISM1 ITGA2 ITGA6 ITGA9 ITGAD ITGAE ITGB1BP1 ITGB8 ITIH1 ITIH4 ITPRIP IVD IYD JAG2 JCAD JCHAIN JDP2 JPT1 JUN JUNB JUND KAZN KBTBD11 KCND3 KCNJ5 KCNJ8 KCNK1 KCNK5 KCNN2 KCNN3 KCTD12 KCTD6 KDELR3 KDM4B KDM5D KDM6B KDM8 KHDC4 KHK KIAA0040 KIAA0825 KIAA1217 KIF11 KIF14 KIF18A KIF20A KIF20B KIF23 KIF26B KIF2C KIF4A KIFC1 KITLG KLF10 KLF11 KLHDC9 KLHL12 KLHL23 KLHL6 KLKB1 KLRD1 KMO KNL1 KNTC1 KPNA2 KRAS KRT19 KRT7 KRTCAP2 KRTCAP3 KYNU L3MBTL3 LAD1 LAG3 LAGE3 LAMA2 LAMA3 LAMA4 LAMC1 LAMC3 LAMTOR2 LANCL1 LAP3 LAPTM4B LATS2 LBP LBR LCAT LCN2 LCP2 LDHA LDHD LECT2 LEF1 LGALS4 LGR5 LIFR LILRB1 LILRB2 LILRB5 LIMCH1 LIMS2 LIN9 LIPG LMNB1 LMNTD2 LMOD1 LOC102723407 LOC102724334 LOC102724428 LOC102724560 LOC112694756 LOC728743 LONP2 LONRF1 LONRF2 LOX LOXL2 LOXL4 LPA LPCAT2 LPGAT1 LPIN2 LPIN3 LPL LRAT LRG1 LRR1 LRRC1 LRRC3 LRRC45 LRRK1 LRRK2 LSM1 LSM2 LSM4 LTAP1 LTB4R2 LTBP4 LY6E LYAR LYNX1 LYRM4 LYVE1 LYZ MACROH2A2 MAD2L1 MAF MAFB MAFF MAFG MAGED4 MAGEH1 MAGI2 MAL2 MAMDC4 MAN1C1 MANF MAP2 MAP3K4 MAP3K7CL MAP4K4 MAP7D3 MAPK13 MAPK6 MAPT MARCO MARS2 MASP1 MAT1A MBL2 MBNL3 MCAM MCC MCM2 MCM3 MCM4 MCM5 MCM6 MCM7 MCM8 MDK MDN1 ME1 MEA1 MECOM MED20 MELK METTL18 METTL23 METTL5 MFAP3L MFAP4 MFSD2A MFSD6 MGAT4A MGLL MICA MICB MID1 MID1IP1 MIDEAS MIF MIS18A MKI67 MLYCD MMAA MMD MME MMP11 MMP24-AS1-EDEM2 MMP9 MMRN1 MMS22L MMUT MNT MOGAT2 MORN2 MPC1 MPC2 MPEG1 MPP1 MPP7 MPV17 MPV17L2 MPZL1 MRAS MRC1 MRC2 MRGPRF MRNIP MRO MRPL10 MRPL13 MRPL14 MRPL33 MRPL50 MRPL55 MRPL9 MRPS10 MRPS12 MRPS14 MRPS21 MRPS23 MRS2 MS4A6A MS4A6E MSANTD3 MSH2 MSL3B MSRA MST1 MSTO1 MT-CO2 MT-CO3 MT-ND4L MT1A MT1B MT1E MT1F MT1G MT1H MT1HL1 MT1M MT1X MT2A MTARC2 MTBP MTHFD1 MTHFD1L MTIF2 MTMR11 MTPN MTTP MTX3 MUC13 MUC5B MUC6 MXD3 MXRA5 MYCBP MYLK MYO10 MYO1F MYO5C MYO7A MYO7B MZB1 MZT1 N4BP2L1 NAA10 NAAA NAALADL2 NAB2 NABP2 NACA NAMPT NANOS1 NAT1 NAT2 NAV2 NAV3 NAXE NBDY NCAPD2 NCAPG NCAPG2 NCAPH NCBP2 NCBP2AS2 NCF1 NCSTN NDC80 NDEL1 NDRG2 NDUFB9 NEB NECAB3 NEFL NEK2 NEK4 NELFE NEU1 NEURL1 NEURL1B NFAM1 NFASC NFIC NFIL3 NFKBIZ NGFR NHP2 NHSL2 NICOL1 NIFK NKD1 NKX2-3 NLGN4Y NLRC4 NLRP3 NLRP6 NME1 NME1-NME2 NME2 NME6 NME7 NNMT NOCT NOP10 NOP9 NOTCH3 NOTUM NPC1 NPM1 NPM3 NPNT NPY1R NQO1 NR0B2 NR1I2 NR1I3 NR2C2AP NR3C2 NR4A1 NR4A2 NR4A3 NRAS NREP NRG1 NRM NRSN2 NSA2 NSL1 NSUN6 NT5C3A NT5DC2 NTAN1 NTAQ1 NTN1 NTN4 NUDT1 NUDT2 NUF2 NUGGC NUP155 NUSAP1 NVL NXT1 NXT2 OAF OAZ3 OBSL1 ODC1 OGDHL OIT3 OLFM1 OLFML2A OLFML3 ONECUT2 OPN3 ORM1 ORM2 ORMDL2 OSBPL3 OTUB2 OTUD1 OTUD6B OXLD1 P2RX4 P2RY13 P2RY8 P3H2 P4HA2 PAFAH1B3 PAIP2B PAK1IP1 PALM2AKAP2 PALM3 PALS2 PAMR1 PANK1 PAQR8 PAQR9 PARP12 PARS2 PBK PBLD PC PCDH17 PCDH9 PCDHGA2 PCED1A PCK1 PCK2 PCLAF PCNA PCNP PCOLCE2 PCSK6 PDCD2L PDE2A PDE4B PDE7B PDE9A PDGFRA PDK4 PDLIM2 PDLIM3 PDLIM5 PDS5A PEA15 PEAR1 PEG10 PEG3 PELI2 PER1 PEX11G PFDN2 PFDN4 PFDN6 PFKFB1 PFKFB2 PFKFB3 PGAP4 PGBD1 PGLYRP2 PGM1 PGM5 PGP PHF10 PHGDH PHKA1 PHLDB2 PHOSPHO2-KLHL23 PHPT1 PHYHD1 PHYHIPL PHYKPL PIGA PIGC PIGM PIGS PIGZ PIK3C2G PIK3CD PIK3R2 PIK3R5 PINK1 PIP5K1A PIPOX PIR PKHD1L1 PLA2G2A PLAAT3 PLAC8 PLAGL1 PLAUR PLCB1 PLCB2 PLCE1 PLCXD3 PLEKHA4 PLEKHA8 PLEKHH1 PLG PLGLB1 PLGLB2 PLIN2 PLIN5 PLK1 PLP2 PLPP2 PLPP3 PLPPR1 PLVAP PLXDC1 PLXDC2 PLXNC1 PM20D2 PMEL PNMA1 PNPLA3 PNPLA7 PODN PODXL POGK POGLUT2 POLE2 POLR1C POLR1D POLR1E POLR1H POLR2H POLR2K POLR3F POLR3GL POLR3K PON1 PON2 PON3 POU3F3 PPARG PPAT PPFIBP2 PPIL1 PPM1K PPOX PPP1R15A PPP1R1A PPP1R2B PPP1R3B PPP1R9A PPP2R5A PRC1 PRCC PRDM1 PRDM12 PRELID3B PRELP PRG4 PRICKLE1 PRIM2 PRKAA2 PRKAB2 PRKACG PRKAG2 PRKCB PRKCI PRLR PRNP PRODH PROM1 PROS1 PROZ PRR11 PRRG4 PRUNE1 PRXL2B PSAT1 PSD3 PSD4 PSMD10 PSMD4 PSMG3 PSMG4 PSPH PTBP3 PTGIS PTGS2 PTH1R PTK7 PTMS PTP4A3 PTPN13 PTPN22 PTPRB PTPRD PTPRH PTPRS PTTG1 PUS7 PUS7L PVRIG PYCR1 PYGO2 PYROXD2 PZP QDPR QPCT QSER1 R3HDM1 RAB10 RAB11FIP2 RAB11FIP4 RAB17 RAB34 RAB3B RAB3D RAB4A RABIF RAC3 RACGAP1 RAD18 RAD21 RAMAC RAMP3 RAN RANBP10 RANBP3L RAP1GAP RAP2A RASD1 RASEF RASGEF1B RASGRF2 RASGRP2 RASGRP4 RASL11A RASSF5 RBM3 RBM34 RBM43 RBMS3 RBP5 RBP7 RCAN1 RCCD1 RCL1 RCN2 RCOR3 RDH16 RDH5 RECQL4 RENBP REPS1 REPS2 RETREG1 REXO5 RFC3 RFC4 RFX5 RFXANK RGL1 RGL3 RGN RGS1 RGS2 RGS5 RHBDF2 RHBG RHNO1 RHOB RHOBTB1 RIDA RILPL1 RILPL2 RIMOC1 RIMS4 RIN3 RIOK1 RIPK2 RIPOR2 RMI2 RNASE4 RNASEH2A RND1 RND3 RNF125 RNF135 RNF144A RNF152 RNF166 RNF180 RNF2 RNF43 RNF7 RNF8 ROBO1 RPIA RPL10A RPL10L RPL12 RPL13A RPL14 RPL17 RPL18 RPL18A RPL19 RPL22 RPL22L1 RPL23 RPL23A RPL27 RPL27A RPL28 RPL29 RPL30 RPL31 RPL32 RPL34 RPL35 RPL35A RPL36 RPL36A RPL37 RPL37A RPL38 RPL39 RPL39L RPL41 RPL6 RPL7 RPL7A RPL8 RPLP0 RPLP1 RPP21 RPP40 RPRD1A RPS10 RPS10-NUDT3 RPS11 RPS12 RPS13 RPS14 RPS15A RPS16 RPS17 RPS18 RPS19 RPS2 RPS20 RPS21 RPS23 RPS24 RPS27 RPS5 RPS6KA3 RPS6KC1 RPS7 RPS8 RPSA RPSA2 RRAGD RRM2 RRP15 RRP9 RRS1 RTL5 RUMY4 RXRA S100A10 S100A14 S100A8 S100A9 S100P SAA1 SAA2 SAA2-SAA4 SAA4 SAC3D1 SACK1D SAE1 SAMD4A SAMD5 SAMSN1 SAMTOR SANBR SARDH SASS6 SATB1 SC5D SCAMP3 SCARA3 SCD SCD5 SCIMP SCML2 SCN1B SCN7A SCNM1 SCP2 SDC3 SDS SEC11A SEC11C SEC14L4 SEC24B SELENOO SELP SEMA3F SEMA4A SEMA5A SEMA6D SEMA7A SEPTIN1 SERF1A SERF1B SERPINA1 SERPINA11 SERPINA2 SERPINA3 SERPINA4 SERPINA6 SERPINB8 SERPINC1 SERPINE2 SERPINF2 SERPING1 SERPINH1 SERPINI1 SERTAD1 SESN1 SETBP1 SF3B4 SF3B6 SFN SFR1 SFRP5 SFXN5 SGCE SGK1 SGO2 SHBG SHC2 SHFL SHISA4 SHPK SHROOM2 SIGIRR SIGLEC1 SIGLEC10 SIGLEC11 SIGLEC14 SIGLEC16 SIGLEC5 SIGLEC7 SIGLEC9 SIK1 SIMC1 SINHCAF SIRT7 SKAP1 SKP2 SLA SLAIN1 SLAMF6 SLC10A1 SLC13A5 SLC16A10 SLC16A11 SLC16A2 SLC18B1 SLC19A3 SLC1A1 SLC1A4 SLC22A1 SLC22A10 SLC22A5 SLC22A7 SLC25A15 SLC25A18 SLC25A20 SLC25A25 SLC25A39 SLC25A40 SLC25A47 SLC26A2 SLC26A6 SLC27A1 SLC27A2 SLC27A5 SLC28A1 SLC29A1 SLC2A10 SLC30A4 SLC30A6 SLC35B1 SLC35B3 SLC35D2 SLC35G2 SLC37A4 SLC38A2 SLC38A4 SLC38A6 SLC39A1 SLC39A10 SLC39A14 SLC39A4 SLC39A5 SLC3A1 SLC41A2 SLC41A3 SLC43A3 SLC45A4 SLC46A3 SLC4A4 SLC50A1 SLC5A1 SLC66A2 SLC6A11 SLC6A19 SLC7A1 SLC7A2 SLC7A6 SLC8A1 SLC9A9 SLC9D1 SLCO1B3 SLCO1B3-SLCO1B7 SLCO2A1 SLCO2B1 SLCO4C1 SLF2 SMAD6 SMC4 SMIM14 SMIM24 SMIM29 SMYD2 SMYD3 SNCG SNORC SNRPA1 SNRPB SNRPC SNRPD1 SNRPD2 SNRPE SNRPN SNURF SOAT2 SOCS2 SOCS3 SOCS4 SORCS2 SORL1 SORT1 SOWAHA SOWAHB SOX12 SOX5 SOX6 SOX9 SP5 SPAG5 SPARCL1 SPART SPATA18 SPC24 SPDL1 SPIC SPIN4 SPINDOC SPINK1 SPINT1 SPINT2 SPIRE1 SPNS2 SPON1 SPON2 SPP1 SPP2 SPRTN SPRYD4 SPSB2 SPTBN2 SPTSSA SQLE SQSTM1 SRC SRD5A1 SRD5A2 SREK1IP1 SRGN SRI SRP9 SRPK1 SRPX SRPX2 SRXN1 SSC5D SSR2 SSTR2 ST14 ST6GAL1 ST6GALNAC6 STAB1 STAB2 STAMBPL1 STARD5 STARD7 STC1 STEAP1 STEAP1B STEAP2 STEAP3 STEAP4 STIL STK24 STK39 STMN1 STMP1 STON1 STRBP STS STX11 STXBP4 STXBP6 STYXL1 SUCLG2 SUCO SULF2 SULT1A1 SULT1C2 SULT1E1 SULT2A1 SUMO2 SUN2 SUSD1 SUV39H2 SVBP SVEP1 SYCP3 SYDE2 SYNE1 SYNPO SYT7 SYTL4 SYTL5 TACC3 TAF1A TAF1C TAF1D TAF9 TAGAP TAGLN2 TAMALIN TANGO6 TARBP1 TAT TATDN1 TBC1D2B TBC1D30 TBC1D31 TBCE TBX15 TCEAL1 TCEAL8 TCEAL9 TCF19 TCF21 TCIM TDO2 TDRKH TEF TEK TENM2 TENT4A TENT5C TET1 TF TFPI2 TFR2 TFRC TGDS TGFB2 TGFBR3 TGIF2-RAB5IF TGM2 THAP2 THBD THBS4 THEM4 THEMIS2 THOC7 THSD4 THUMPD2 THY1 TIGD2 TIMCC TIMD4 TIMM17A TIMM9 TK1 TKT TLCD1 TLCD4 TLCD4-RWDD3 TLE2 TLR2 TLR4 TM4SF1 TM4SF5 TMA7 TMC8 TMCO1 TMED3 TMEM101 TMEM106A TMEM106C TMEM107 TMEM126B TMEM132A TMEM147 TMEM14B TMEM14C TMEM150B TMEM154 TMEM167A TMEM170B TMEM183A TMEM209 TMEM220 TMEM237 TMEM25 TMEM258 TMEM267 TMEM38B TMEM45A TMEM64 TMEM68 TMEM82 TMEM97 TMPRSS2 TMT1A TNFAIP8L2-SCNM1 TNFRSF10C TNFRSF19 TNFSF4 TNIK TNPO2 TNS2 TNXB TOB1 TOMM20 TOMM40 TOMM5 TOMM6 TONSL TOP2A TOPBP1 TOR3A TOX3 TP53I3 TPK1 TPRKB TPRN TPX2 TRABD2B TRAF5 TRANK1 TRIB1 TRIM15 TRIM16 TRIM22 TRIM47 TRIM5 TRIM6 TRMT112 TRMT9B TRNP1 TRPV4 TSEN15 TSN TSPAN12 TSPAN5 TSPAN8 TSPYL5 TTBK1 TTC13 TTC32 TTC36 TTC38 TTC39B TTC9 TTK TTLL4 TTR TUBA1B TUBA4A TUBA4B TUBA8 TUBB2A TUBB2B TUBB3 TUBB4A TUBE1 TUBG1 TUFT1 TUSC2 TWNK TXN TXNL4A TXNRD1 TYMS TZMP1 UAP1 UBA52 UBD UBE2A UBE2C UBE2Q2 UBE2S UBE2T UCK2 UGP2 UGT2B10 UGT2B15 UGT2B17 UGT2B28 UGT2B7 UHMK1 UHRF1 UNC13D UNC5C UPB1 UPP2 UQCC2 UQCC4 UQCC5 UQCC6 UQCRH UQCRHL UQCRQ URB2 UROC1 USH2A USP2 USP27X USP39 USP43 USP9Y UTY UXS1 VAMP4 VAT1 VIL1 VIPR1 VMA21 VNN1 VPS33A VPS37B VPS54 VPS72 VRK1 VSIG4 VSTM4 VTN WASF3 WDCP WDHD1 WDR72 WDR74 WDR76 WFS1 XDH XPO5 XPOT XPR1 XTBD1 YOD1 YWHAH ZBED11 ZBED8 ZBTB16 ZBTB25 ZBTB41 ZBTB47 ZBTB9 ZC2HC1A ZC3H12A ZC3H3 ZC3H4 ZC3H8 ZEB2 ZFAND1 ZFP1 ZFP36 ZFPM2 ZFYVE28 ZG16 ZGPAT ZHX3 ZIC2 ZKSCAN3 ZKSCAN4 ZNF107 ZNF117 ZNF124 ZNF133 ZNF138 ZNF174 ZNF189 ZNF232 ZNF28 ZNF280C ZNF320 ZNF322 ZNF358 ZNF385B ZNF395 ZNF462 ZNF468 ZNF493 ZNF502 ZNF525 ZNF544 ZNF568 ZNF57 ZNF581 ZNF607 ZNF675 ZNF678 ZNF701 ZNF706 ZNF738 ZNF792 ZNF83 ZNF91 ZNF92 ZNRF3 ZSCAN31 ZSWIM5 ZWILCH ZWINT
